Paper: PMC4147169 (part 1 of 3)
Source: Rummagene, which extracts columns of genes from supplementary tables. Genes are given as human symbols even where the study used another organism, and not in the table's order.

Column: 12864_2014_6371_MOESM9_ESM.xls-Sheet1-Unnamed_7
Caption: ICPs generally contain weak CpG islands and are prone to regulation by DNA methylation [2**9**]  Additional file 9: List of DMRs. (XLS 2 MB)
Genes (2041): SP2, PITPNM2, ERICH3, ITGB5, ALDH7A1, RPS13, CPNE1, TMEM98, RNF11, MYLIP, BAAT, CHPF2, MN1, SMC6, DUSP2, APOL6, XYLT1, NFYC, GTF2H1, DHODH, BEST2, TCF4, WDR20, MYOM1, DUOX2, EEF1D, USF2, BCAT2, RAB3GAP1, CD109, TMEM132C, ANKDD1B, MRM1, KLHL3, SLC22A1, NARS2, ATP13A2, MEMO1, ZDHHC14, SUCLG1, TMEM176B, ZMYM4, GPATCH2, LMOD1, VCAN, AVP, GNA12, MSI2, ZBTB24, NUAK1, GRIA3, TSHZ2, DIAPH1, PARVG, FOXN2, KCTD2, EGFL6, NNAT, SIX2, SETD5, PLPP3, SLC7A8, CACNA1A, OXA1L, PRP4K, KCNH2, MYO1G, CFAP251, ACP2, SRSF5, TRAF3IP3, MACROH2A2, SLC22A15, SLC18A1, COQ7, TXK, OCIAD2, MLXIP, PDLIM5, RAE1, LYN, DDOST, STMN2, CYREN, HHAT, SMARCD2, ABTB2, ANKRD46, GCC1, KAT7, KY, MYO10, TMPRSS2, ATP8A1, CRIM1, KANSL1, SNCAIP, VCPIP1, PCCA, PRKG2, TBC1D22A, SERPINA1, FER, KRABD3, ATP1B4, INPP5A, PTPN1, STXBP1, NIBAN3, ACO2, GATAD2B, ATG16L2, OSMR, IFT57, MORC4, MACROH2A1, TBC1D32, SOS2, SLC39A9, LGALS12, CSPP1, NHEJ1, MND1, PPFIBP2, WFDC13, POU2F1, NRAP, TMEM134, FYB1, GRB10, ZNF827, HDAC1, SORBS2, GPR180, MEGF6, LRP8, DRAXIN, E4F1, OTUD7B, PPP1R12B, MAN2B1, MLLT10, DSP, TSPOAP1, C7, CYTH1, NCBP3, ZNF81, SLC71A1, KLHL24, PIR, EIF3D, SLC22A23, GNRH2, SPARCL1, FAM20B, SLC26A6, TOM1L1, CTNNAL1, SLC38A6, GNPDA1, GLYR1, ABITRAM, FBN2, SORCS3, KCNQ5, PACC1, NOL10, LRRC59, SPAG17, DNAI3, SORL1, QKI, SEC31A, SPTLC1, SMYD2, RAB27A, ACTR6, ST6GALNAC2, WDR7, MCOLN1, FANCC, NEURL4, ZNF292, LPL, ARHGAP22, ZZZ3, SLC9A9, PARN, TRPV1, GRHL3, BACE2, MED27, SLC22A3, SCMH1, PDGFA, SHC3, MAML1, SCN5A, HMBOX1, PBX3, DLG1, LIPG, MAMLD1, STAB1, HIPK3, CAB39, BRINP3, RPA1, FNBP1L, ARMC9, PTPRK, MFAP1, U2SURP, EDRF1, SRPX, TLN2, HAUS2, DPYSL3, ANKHD1, MYO6, CYRIA, IL1R1, IL21R, NCKAP5L, SIM1, PPP1R9B, LAMB3, EPB41L4A, CPD, PRDX1, GATB, FRAS1, ASRGL1, SMARCD1, CD58, TRAPPC3, MORF4L1, VWF, ZRANB1, PPIL6, IL20RA, STAT1, CCPG1, TNFRSF21, TRAPPC11, MSRA, CWH43, RAPGEF1, E2F7, SULF1, NIPAL1, PIK3C2G, TMEM127, MYO18A, BPGM, BPTF, BCAS3, DEGS2, HIBADH, RADIL, RBM34, FBXO38, BCL2L1, DST, SORD, ANK3, NFE2, IL16, FOXP4, PYGL, MVB12B, XRCC5, ZDHHC9, PRKCE, DLD, GABBR2, MAST4, HAND2, PPP1R12A, ERBB4, ZNF384, NR2E1, AXL, BLCAP, KIRREL2, TMEM176A, CAMK1, TMEM132B, PLAC8, SLC16A1, PTPN18, CST6, SGMS1, PDE4B, MYO5C, SLC25A13, GLS2, SPIRE2, SEC61A2, CAPRIN1, DAPK2, ASB5, CHPT1, PGM2L1, PMPCB, ARHGAP6, PFKFB2, SLC16A12, PEBP1, CD3G, COL4A1, MED10, VPS33A, PCMTD1, CDKL4, RESP18, TG, SYS1, HAUS1, TET3, SCYL2, RGS3, IGF1R, ZMYND12, VWA5B1, CCN6, SYNCRIP, CLDN7, TTLL6, CDK8, CDH23, PTPN4, ILRUN, NCF4, FNTB, ACSL3, EIF3B, PEX14, HTR2A, KNTC1, PADI1, FARP2, KIFAP3, NR4A3, CCDC160, CEP295, PPP1R1A, ARB2A, NFATC4, USP36, RGS10, ME1, ATP1A2, DLG2, FOXN1, WBP1, TSEN15, CYP7A1, EVPL, DCC, MICAL2, CCDC91, ERN1, HNRNPM, RBPJ, CCDC138, KLHL12, IPO9, COL13A1, FNIP2, LOXHD1, DMBT1, MED17, THRAP3, NTNG1, GFAP, CCDC3, PTPRA, KIAA1549, GOT1, SPCS2, MCM9, ZNF106, REEP5, DENND6A, CAPN3, MACO1, ARID3A, GDI2, ZFHX3, SOBP, CPEB3, MACF1, PLAAT3, SHROOM2, ATP6V1H, ANO4, AAMDC, CPPED1, LRRC36, MUC7, CLASP2, TNS3, DNAH8, SF3B1, PARD3, NR3C1, KIAA0232, VAV3, CLEC1B, MYLK, MYL12A, ZXDC, LRCH1, MCU, LRP2BP, OSER1, WWC3, PCIF1, LMBRD2, TPM2, ALDOC, AIG1, FAM185A, FASTKD3, ERCC6L2, CEP120, MRPL27, SEC11C, KCNN1, SETD3, SNAPC3, FBXO16, AEBP2, RIMKLB, TMEM140, FAF2, HOGA1, TTLL12, CUX1, ESPNL, MAP4, TSNAX, SLC36A4, DNAJB6, NPTXR, PIP5K1C, TMUB2, TGFBI, KIAA1958, ADAM12, PCMT1, MROH6, DNAJC22, DRC8, ANKRD37, ADARB2, SLC9A1, FAXC, CPA6, FAM184B, USP31, PCNX2, USP12, PBX1, UBE2J2, CDKAL1, MPST, KIF16B, CDC25C, ARAP2, EP300, PHYHD1, FAM135B, TTC21A, MCM2, PPM1D, GAPDH, ECHDC3, BCL2L13, WNK1, SRSF11, RNF157, CLEC2D, PKN2, SDK1, CD44, THAP3, ZNF462, IFT43, DCLK2, PACS1, PTPN9, UBALD1, JARID2, ECT2L, RPS6KC1, SLC39A8, NDUFS1, GEN1, AKT3, SAFB2, XRCC6, DCLRE1B, MELTF, PRR5L, SYT1, KDM5B, PPFIA2, IL17RD, FOXP2, CASK, RO60, COL27A1, EGFLAM, DAB1, TRMT11, DRGX, SUGT1, RAB39B, SLC25A25, ZNF791, SERPINB1, SPP1, FARS2, MOB3B, NECTIN2, DCTD, RPF2, HACD4, THRB, OTUD5, TMOD4, HEATR5B, SPMIP3, TLN1, PHEX, COL4A6, SEPHS1, VPS13A, DUSP29, SUSD1, TMEM106C, STARD13, UCP3, PIANP, PACSIN2, AMOTL1, KDM3B, LARGE1, CERCAM, ZMYND8, PIK3R2, HPX, SH3GL1, GRAP2, KIAA1614, SUN1, FOXN3, LDHA, CACNA1D, IQCK, GNPTAB, SYNJ1, ABRA, FBXO31, TBC1D4, ALOX5AP, TMC7, KCNK1, ZC2HC1A, RNF138, COL26A1, SPAG5, KLHL11, FRMPD1, SMTNL2, USP30, GFPT1, ATP6V1C1, XKR7, STK4, MEAK7, TRIM21, ADAP2, SHOC1, BRD10, FTO, TSPAN9, EFCAB11, USP7, RNF4, PTPDC1, HARS1, JPH3, PLA2G2C, GMDS, MPZL1, LEO1, F13A1, DNMBP, ODF1, SETDB2, CCNK, MYO1D, CRKL, HRC, CELF2, VSTM2A, ARHGEF7, EFCAB6, CTR9, ARID4A, GALNT12, TOMM70, KATNA1, MED8, HIKESHI, FANK1, GHRH, KYAT1, PSD2, MED1, CEP128, DAGLA, CACNB3, SAXO4, CCDC62, HECTD1, FABP2, CIBAR2, USP28, SGSM1, CARHSP1, CACNA2D2, GRAMD2A, ARMH1, CCKBR, ELF1, CACNG3, SFT2D1, DLK1, DENND2A, PRPS2, PCLO, SGMS2, DCUN1D4, HABP2, VIPR2, CHRNA2, OR51E1, GRIN2B, ACVR1B, SS18L2, SEMA3A, ANXA13, MYH4, EIF4E, LCP1, FGFR1, PPP6R2, ZMIZ1, ZBTB2, CSRP2, TMEM41B, EVA1A, EXOC7, SRCAP, MEF2A, CA13, UBXN4, AQP2, TUT1, NRAS, ANAPC5, ARHGAP4, HIVEP1, CLIP4, RBM33, LRRIQ1, YIPF7, SDCBP, POLR3B, YWHAB, TMED7, GATA6, DYNLT1, NEURL1, EGLN3, STIM1, SCD5, MYL12B, IL4R, PGGT1B, NTF3, JPH1, TUFM, PER2, CAPN9, SYNE2, IFFO1, ESRP1, FAM180A, PUM2, CC2D2A, TRPC4, RILP, FSIP1, SERGEF, ABCF2, NENF, ARHGAP25, SLC37A1, TIMP2, MTOR, SMPD2, TRIM2, HTR5A, SNAP23, TJP2, SMG6, AKAP8L, CFAP46, SLC8A3, GMCL1, PLIN1, STARD10, PXDN, TRIO, PAX5, CRYBB3, FAM178B, SLC20A2, PIGL, BRAF, EIF2AK3, POLR2F, CRYM, RGS22, PHGR1, FERMT2, UBE2D2, FAM114A1, L3MBTL3, NSF, PLEKHS1, HEMGN, ATXN2, DPM2, SULT4A1, TUT4, TTC31, CORO6, MAN1A1, CENPU, EEPD1, RGS8, CINP, CEP112, C9orf57, NRDE2, ZFP64, ATP6V1A, VASH1, LUC7L2, CMPK1, APOA1, TTC17, PAH, AEBP1, ACVR1, FAM20A, ATP10D, JAKMIP1, MICALL2, PPP6R3, EBF3, PSMB6, GAS2L3, STARD3, NFIC, SZT2, NFATC2IP, DEPDC5, IFT88, MREG, TLL2, OTX1, TRAPPC8, SEPTIN4, CACNA1C, PARVB, TMEM108, TCP11L2, DDB1, BTRC, TRHDE, CAP2, ABR, FAIM2, DNAJC15, MYOT, ITGA8, POC1B, FRS2, SPTSSA, WSB1, CADPS2, VWCE, NT5C2, MID1, ITIH5, KDM1B, TTC19, ZPBP, DRC11, VWA5B2, ZCCHC14, ODAD4, BRAT1, FAF1, FKBP5, SLC22A4, LMBR1, EHD1, NTMT2, PLEKHG3, COG5, OGDH, PDS5B, DGKH, GINS2, KIAA1549L, EPS15, NEK6, SYTL5, ANKRD33B, BRAP, SPAG7, GK5, KRT40, P4HA1, SMARCD3, MAP1B, EML4, PLCB4, USP9X, COPB2, UXS1, LARP1B, CS, ZNF608, MGMT, PLA2G15, CNOT2, PSMC1, NEK3, CLIC5, PYROXD2, GADL1, DOCK5, BCAN, RAD9B, PHF11, FAM3B, AFF2, PITX2, JADE2, LPIN1, SEC22C, OTOG, CPNE5, MAP2K5, KBTBD3, FHIP2A, CHAF1B, LRRC63, RGL1, TMEM240, IZUMO1R, ADSL, DMBX1, SLC14A2, EPB41L3, CHKA, FOXM1, UBE2K, RFTN1, PDE4D, TMEM131L, LRRC28, SOS1, FBXO28, GTF2B, DDX23, SLC1A7, CCDC30, ANKRD13C, MECP2, RAB1A, SECISBP2L, C10orf90, ZNF516, ISOC1, SPMIP8, SMG9, ADAMTS16, MSX1, SRCIN1, DNAJB5, PDSS1, LCK, BOLA3, OXCT1, SMAD6, MRPL36, PDE4DIP, ANTXR1, RETSAT, PROM1, YOD1, RNF149, VPS53, ANGPTL6, PPHLN1, CA6, TTC3, TMOD1, TRIM33, RLF, CYB561A3, GIPC2, CD6, POLK, SCNN1G, SAR1B, GOT2, SLC4A7, TTC32, ACOXL, ATXN7L1, DHX30, IGDCC3, FOXO3, NR1H4, SLC9A5, PRKCH, PSMC5, GRAMD1C, RAB4B, PDCD4, WDR59, SLC44A1, PCID2, DDAH1, NCOA1, MAP3K8, DMXL2, PLEKHB1, DRC2, AFF1, SMAD2, ZNF395, RFX4, MTUS2, SND1, ABHD6, PGAP3, SEMA6C, BNC2, PER1, KTN1, C8orf48, WDR45, YBX2, SIL1, RBP1, TATDN1, CA9, CNOT9, STOX1, NWD2, WASF2, SNTB1, SYN3, BOD1, FNIP1, PRDM2, PGRMC1, ESCO2, ZC3H13, MEGF10, TBL1XR1, RNF144B, FBLN5, PIK3R5, ADARB1, FSD1L, ASAP2, ATG7, METAP1, PGD, PUS7, ELFN2, WDR41, PLXNA2, PDC, KMT5B, AGFG2, PIGA, SPATA46, FIG4, SGK3, VEGFB, PDLIM1, DTX3L, LAMP2, UBE2W, ATXN10, C1orf94, HMOX2, C1orf141, GRIP2, RNF26, GLP2R, NEK10, TTC27, FKBP11, TIAM2, OSBPL3, SDCCAG8, MAP2K6, PRKAG2, GRK5, MATN3, MAP3K3, CCNI, ZMYND11, TTN, STRA6, SVOP, NOP2, STS, MITF, NTSR2, COPS3, GALNT17, COG2, IFT56, KLHDC7B, BCL7B, RETNLB, ATP13A1, POU6F1, BCL2L11, BCKDHB, CD247, AIDA, SDK2, FYN, NTRK3, MYO18B, RASGRP3, AAK1, AOPEP, CNNM1, TEC, SCAF1, N4BP2L1, CACNA1E, DOCK4, MAGI2, FAM186B, SPOCD1, ATP9A, HSPA13, LIN54, SRPK1, SMYD4, CIITA, CLEC1A, GLI2, LARP4B, ARFGEF2, IRAK2, SEC14L5, SCARB2, KCNN2, ATP1A1, BZW1, RAB19, PPP1R15B, MTMR3, CYP7B1, UBE3C, TEX2, SFRP5, MAK, KCNB1, LHCGR, METTL24, IHO1, NCF2, SRGAP1, FBXO7, LRSAM1, HPGD, PLXNC1, DCT, C11orf42, CDK6, RND1, TOX2, PGM3, ATR, CDC42, ANKFY1, DYRK2, ATP6V1C2, NCAPH, STYX, PLXNA4, SRSF4, SHPRH, PKM, FER1L6, PTPN14, RANBP9, MYOM2, FAH, DPP6, ABCC8, KCNS3, USP15, CAPN5, KLHL8, FBXO32, NPHP1, FUT8, MCF2, MYL10, ZNF674, TMEM163, FLNC, ELAC1, AP3M2, CIMIP5, INTS4, KCND3, ATL3, CREB5, PTOV1, DPYS, POPDC1, MICU1, SF3B2, SNX31, TM9SF3, PRKAA2, RCAN1, ABCA1, GALNT1, SPOCK3, APAF1, NELL2, TMEM138, MMD2, HSDL2, SRP68, DCUN1D1, ZCCHC8, FBXO42, EVX1, NFATC2, EIF3L, ARL10, VPS41, KISS1R, TRIM3, RABGEF1, KRT12, PRRC2A, SPAG1, LRIG2, SIRT5, SDF4, MRNIP, FUS, ACACA, GRIK2, PCF11, PCYT1B, ESYT2, CNNM2, SPRTN, OLFM2, RGS12, GRN, PNPO, RICTOR, CPT2, CDC42SE2, MOCS1, DAAM2, ELMOD3, HDHD2, LSM14A, B3GLCT, RAB11FIP4, NINL, GRID2, SKAP1, CPB2, CSMD2, ERP44, KCTD3, NCOR1, ORAI1, GNA13, CCDC6, COPG2, LYAR, PAM, WDFY3, MPP7, ABCD2, PAFAH1B2, NDUFB9, SOCS2, ANKRD27, C5, MMAB, OPALIN, CIAO3, PPP1R3C, MTR, GARNL3, CIMAP1C, SLC39A14, PRDM10, TRAF6, PINK1, ZC3H12D, TTC39A, RGS18, GNL3L, MTFMT, PSMD11, STOX2, ZDHHC17, STOML1, SEC63, FKBP10, BIRC6, ABCA5, CHCHD3, KIAA1755, RHBDL3, HERC2, CKMT2, ARHGEF10L, CCDC93, ARSG, IFT122, TNFAIP8, DOP1B, MYBPC1, TUBE1, AGPAT4, MKNK2, COL4A2, CBY2, ZNF618, R3HDM4, TRAM2, RIMBP2, CALCOCO2, CSNK2A1, CDC42BPA, DMKN, GAN, ZFAND2A, MPG, RARA, SPTLC2, WWP1, ZFAT, GPR143, ATP6V0A4, PRR18, TGFBR3, RTN4IP1, USP50, SNX30, GPA33, NCOR2, MCOLN2, ANGPTL2, KCNMA1, CACNA1I, LMTK2, LMX1A, ARHGEF18, KIF3B, TSPAN2, UQCRH, TGFBR1, NUCB1, PRPSAP1, SUCLG2, PNPLA8, BYSL, METTL14, TCF12, PAN3, PIP4K2A, MTURN, NABP2, SEC14L1, FGF21, MME, UNC45B, TRIM36, WDR35, CLIP1, DNAJC7, CRY2, YWHAG, MAST2, GPRC5B, EDC3, APLP1, SPTAN1, FHIP1A, CSDE1, PRRX2, LRRC7, ORC5, AK7, TRPM8, EIF4A1, QTMAN, LIN52, MAP3K19, SLC16A10, AOAH, TMEM242, CYLD, CPED1, FAT2, ELAPOR2, CCN4, NCMAP, FAM169A, ASB4, ETV4, MERTK, MYBL1, SLU7, EFNB2, ZNHIT6, TNRC18, MSRB3, SLC6A6, CD99L2, SAP30BP, CDS1, ATP11C, UBE3B, APOE, COL19A1, CEBPG, CENPI, SPOPL, ANKS1B, ZNF385D, ITM2B, ERC1, RAB3GAP2, DERL1, SLC25A43, GALNT8, WNT10B, PLEKHA1, RNFT1, OCRL, MMRN1, PRKAG3, SLC12A2, DENND1B, SCN8A, MNAT1, ITPKC, CEMIP, SGPP2, APPBP2, ABRAXAS1, TESK2, NUDCD3, MAN1C1, MICAL3, SLC27A1, ASTL, FAM227B, GALNT10, EPB41L2, HAAO, TAB1, FBP2, DCAF6, MS4A8, ST3GAL4, GTF2I, TOGARAM2, CA12, TBXT, DDX3X, CDH13, CCL5, BMPER, SLC35F1, GRB2, SETX, AFAP1, COPS4, MYOZ1, DPP4, NEDD4, DTNBP1, TXNDC12, RGS16, CENPV, PSIP1, RPL4, RNF130, DPP8, UBXN8, ZNF644, ST8SIA6, SLC25A26, MBTPS1, STAG2, PKD1, CATSPERD, LPAR3, IL17RC, PFKFB4, PPP3CC, ARID1B, STAMBPL1, EDEM3, NT5DC1, CZIB, DTX2, HSF1, PGCKA1, RBM19, CORO2B, SCRN1, PRTG, ZNF420, ABLIM1, IFRD1, FCHSD2, USP8, PIK3C2B, ZC3H4, FAM53B, CYTH4, MTRES1, MINDY1, SLC6A12, NRSN2, XPO7, TNFAIP2, PTGIS, TMEM63A, BCAR3, TENM4, NUP85, LAMC1, UBAC2, LIFR, SHISAL1, TMEM120B, KRT82, RC3H2, LYPLAL1, SLC25A37, SLC29A4, HEPHL1, EPHB2, SVIL, KCNT2, HOXA5, PKIA, ARID4B, KATNIP, GARIN1B, H2AP, OAZ2, CDH17, KDM5A, GBF1, LRRC38, LRRC39, MAPRE2, DYNC2I2, REEP1, ST14, AGAP1, GJD3, TMC3, BRSK1, RHOBTB1, MSANTD2, HTRA1, PSMA3, MTA3, ASH1L, MAPKAPK2, PPP2R5C, AHCYL2, THADA, NHS, GOSR1, GFRA1, EVL, ZNF582, POGZ, DDI2, ATP2B4, MBOAT7, MTSS1, PARK7, EIF2B1, HNF4A, CD9, TOMM20, WASHC5, CTNNA1, ADGRL4, ARID1A, POU6F2, SH3GL2, FEZ1, COL22A1, LCT, TBC1D1, TRAPPC9, MAP7D2, TRPM3, WAPL, STAG3, NAV1, CRLF3, GALNT2, SELENON, RELN, UBR2, PRKN, SH3PXD2A, ABTB3, ANGPTL1, OTC, AFG3L2, CREBBP, GRAP, CNIH3, TMLHE, VRK1, PALLD, VASH2, UTP20, OSCAR, NSUN2, ACOX1, CYSTM1, ZMYM5, TCF7L2, TNRC6B, NT5C1A, PDP1, ATP1B1, HMX1, ABLIM2, HS2ST1, DGKI, PDE8B, TTC7B, NFAT5, SLC39A1, BCAS1, KCNQ3, WTAP, TFEB, RABEP1, HPRT1, CNRIP1, PRKCA, CCDC88C, TAOK3, PRDM1, SSH2, CCDC158, PRDM15, ZNF831, RSF1, ME3, SCN4A, NUMB, ATXN7L2, RNF14, KIF26B, PPP2R2C, DNAJB11, MYO19, VWA3A, TPRG1, ACTMAP, CASQ1, FBXO3, VSTM4, POLD1, ARHGAP10, SMARCA5, ATPAF1, GCN1, NSUN6, PLEKHA5, RBFOX1, NR6A1, RABGGTA, PPTC7, UBE2E2, API5, DYRK1A, CNTN5, BRD2, ACVR2B, RAB10, MAPT, CHD6, CDC23, CORO1C, TTF2, PAFAH1B1, PTPA, ELK1, ARNT, KHDC3L, ZC3H12C, RAPGEFL1, HTT, CLSTN2, CHD7, GIMAP2, PRDM14, SLCO2B1, MTM1, TINAGL1, B4GALT5, PRKACA, NLRP9, CD5L, RIC8B, XYLT2, BAX, TENT4A, GLUL, TM9SF4, A2M, OSBPL10, ARHGEF9, ARNT2, CDH12, CHD2, RAB30, CERS4, RBFOX2, VWC2, OTOP1, ZFHX4, ATP5F1A, AK5, VMA21, SUFU, UBE2G1, CHRNA5, KHDRBS3, LRRK2, TPK1, MARK1, THRA, RBFA, GTF3C6, PCYT1A, TBC1D8, SLC47A2, TRPC3, NEXN, BOLL, SAE1, MATCAP2, CAT, SEMA6D, HECW1, CABLES1, PPARA, CFDP1, SMYD1, HPCAL4, MTPN, CASQ2, AFAP1L2, RASGRF2, NUB1, TPCN1, ACSS3, ABHD4, MCHR1, KLHL41, CD59, NCBP1, RPN2, TST, VAPB, KLHL29, FGF6, ENTREP1, FGF8, NPEPPS, SERPIND1, EMILIN2, ALDH9A1, RNF139, STRBP, EVI5, NUP188, SLIT3, CARS1, SPRED2, RBM17, SP3, NFIX, RNF144A, ITLN2, MLLT3, SYCP1, IPO5, C1orf21, PIGY, ASIC2, HSD11B1, SSU72, TTLL5, PRPF40B, GDF3, ACACB, HK2, FAAH, FBF1, EFTUD2, ZNF646, EIF4G3, PVALB, SEC61G, TMEM255A, MGRN1, WIPF3, DDX55, UBE4B, POLD3, TMCC3, POT1, ADAM32, EZH1, CHST9, FAM78B, STX2, EPHA2, SEC23B, DNAH10, NDUFA10, ANKRD33, TNC, GPC4, UBP1, UBA5, MEF2C, SQSTM1, TMEM213, SC5D, DAB2IP, KLHL21, AP1B1, EPC2, SLC5A4, KYAT3, CTPS2, CT55, DOCK10, USP54, NDUFB1, ZC3HC1, MAP2K7, PHF6, RUFY1, PLEKHH2, DYSF, SYNE3, GOLM2, RHOQ, PSAP, ROR2, CHD1, GALNTL6, ASXL2, GPC3, E2F3, TMEM201, LEMD2, VPS26C, POLR3E, BSN, IL12RB2, GPATCH8, SLC60A2, PKD2, ACVRL1, CLIC2, KATNAL1, CEP68, KCNH3, DCAF1, PRKDC, SHFL, FBXL18, BPIFC, RB1, VMP1, SF1, ENG, WDR91, NMT1, DECR2, LSR, ASAP1, RALGPS1, SRBD1, CA8, USP37, MAP3K20, VDAC1, CAMK4, REPS2, SYT6, TVP23B, MYH1, VCL, GSK3B, RHEB, BICRAL, UBE2L3, LHPP, PPM1J, WNT4, HOMER2, C6orf52, PDIA6, PDK3, SPRYD7, AATF, SAMD8, CAMTA2, UNC13A, ABAT, DCAF8, STAB2, GALNT16, CAMK2D, GALNT11, FIP1L1, PRKAR1B, MED13, AP3B1, PGM2, TMEM232, HABP4, KHDRBS2, TRIM26, SYT9, CARS2, SLC22A14, PSPC1, TBX10, SMAD1, RALGAPA2, SORBS1, SBNO1, ASB2, TRIM14, CCDC85A, VANGL1, TSNAXIP1, NIBAN1, MACROD1, WNT7A, ZBTB44, COMMD7, UBE2QL1, ARHGAP26, RRM1, SLC35A3, GRK1, GRHL2, DEPTOR, BLTP1, LTA4H, TECPR2, SMARCAD1, KCNC1, UBL3, GPR155, ABCC10, LIMCH1, SETBP1, TRIB2, FAM199X, EXOC6, WDR36, STON2, JMJD8, MAP3K12, C11orf65, BPIFB4, PSMA6, CPNE3, CAMK1D, RAB2A, PMVK, MPP3, ITGA3, FGF9, ATRIP, CTNNB1, UBE2H, LSMEM1, ATP2A1, ANKUB1, ITPR3, ATXN1, ZBTB35, AKAP13, RPS6KA5, ZMAT4, ARL2BP, GRIP1, RASGRP2, RUNX2, PPP1R14C, TMCC1, TRAF3IP2, DPF3, BANF2, VNN2, EEA1, UROS, ODAD2, LHX8, SLC5A7, PHKB, IGFBP3, NLK, GIT2, DNAJC6, SGCG, CDK5RAP3, MYO16, TCERG1, AMZ1, TOMM40, ARL4C, LAMC2, USH1C, TRIOBP, TP53INP1, DR1, SLC6A19, NEK1, EYA3, NCALD, SLC22A16, GYS1, BCAP31, MCC, PLA2G7, FGF5, PRSS50, L2HGDH, AMH, BMP7, APMAP, LONP2, CCDC28A, IQSEC3, TMEM131, AFF4, PEF1, EMC2, TEX36, NEBL, SCNM1, TRAPPC3L, VPS13D, FLT3LG, RAMP1, NTN1, NBEAL2, NSUN4, RENBP, SERPINF1, VSIG10, ANKMY1, OTOA, TMEM255B, ASB11, WASHC4, VSIR, GFM2, ESCO1, EPYC, CCNT1, TSC22D1, TMEM44, ABCA6, SEL1L, ASTN2, SHANK1, GRXCR1
